Source: Rummagene, which extracts columns of genes from supplementary tables. Genes are given as human symbols even where the study used another organism, and not in the table's order.

Genes (31): BRCA1, CASP4, APP, CASP3, CASP7, CASP8, BGN, BCL2L10, BCL2L11, ATF3, AIFM3, BAX, BCL2L1, BID, CASP1, ADD1, BIK, ANXA1, BCL2L2, BMP2, BTG3, CASP6, ANKH, BTG2, CASP2, BNIP3L, BMF, BIRC3, BCL10, BCAP31, AVPR1A
Column: 12957_2021_2175_MOESM1_ESM.docx-0-HALLMARK_APOPTOSIS
Caption: Following the search in the Molecular Signatures Database v7.**1**  Additional file 1: Supplementary Table 1. A list of the apoptosis-related 161 genes in GSEA

Genes (32): DAP, DIABLO, CDK2, CDC25B, CCND2, CFLAR, DDIT3, CD2, CD14, CREBBP, CYLD, CCND1, DNM1L, CD44, EMP1, CDKN1A, DAP3, CCNA1, DFFA, CD38, DPYD, CLU, CTH, DNAJC3, CDKN1B, ENO2, DCN, CTNNB1, DNAJA1, CD69, EGR3, EBP
Column: 12957_2021_2175_MOESM1_ESM.docx-0-HALLMARK_APOPTOSIS_1
Caption: Following the search in the Molecular Signatures Database v7.**1**  Additional file 1: Supplementary Table 1. A list of the apoptosis-related 161 genes in GSEA

Genes (32): GUCY2D, IFNB1, HMGB2, GSN, IGF2R, ERBB3, HGF, F2, H1-0, IGFBP6, GADD45A, IFNGR1, IFITM3, GPX1, GADD45B, GCH1, FAS, FEZ1, FASLG, GPX4, GNA15, ERBB2, HSPB1, IER3, ETF1, GSTM1, EREG, GSR, F2R, FDXR, GPX3, HMOX1
Column: 12957_2021_2175_MOESM1_ESM.docx-0-HALLMARK_APOPTOSIS_2
Caption: Following the search in the Molecular Signatures Database v7.**1**  Additional file 1: Supplementary Table 1. A list of the apoptosis-related 161 genes in GSEA

Genes (32): IRF1, IL6, PRF1, MADD, LEF1, IL18, MGMT, PLCB2, LMNA, PAK1, KRT18, PSEN1, PSEN2, LUM, IL1B, NEFH, PDCD4, PPP3R1, PPT1, LGALS3, PMAIP1, ISG20, PDGFRB, JUN, MCL1, PLPPR4, PPP2R5B, PEA15, NEDD9, MMP2, PLAT, IL1A
Column: 12957_2021_2175_MOESM1_ESM.docx-0-HALLMARK_APOPTOSIS_3
Caption: Following the search in the Molecular Signatures Database v7.**1**  Additional file 1: Supplementary Table 1. A list of the apoptosis-related 161 genes in GSEA

Genes (32): TOP2A, SLC20A1, SOD1, XIAP, PTK2, TIMP2, TNFSF10, TGFB2, TIMP1, RHOB, RETSAT, RELA, WEE1, TSPO, TIMP3, RNASEL, SOD2, SC5D, SQSTM1, TAP1, SMAD7, ROCK1, TNF, TGFBR3, SPTAN1, RARA, TXNIP, RHOT2, SAT1, SATB1, VDAC2, TNFRSF12A
Column: 12957_2021_2175_MOESM1_ESM.docx-0-HALLMARK_APOPTOSIS_4
Caption: Following the search in the Molecular Signatures Database v7.**1**  Additional file 1: Supplementary Table 1. A list of the apoptosis-related 161 genes in GSEA

Paper: PMC7955636
